Paper: PMC11832626
Gene lists read by software from the paper's tables and supplementary files (Rummagene). Names were converted to human gene symbols, whatever the organism studied; row order is not kept.

Column: 10238_2025_1592_MOESM1_ESM.docx-1-Unnamed_0
Genes (9): PGM1, ACTB, PHKG1, PYGB, AGL, GYG2, PHKA1, PHKB, EPM2A
